Paper: PMC4340537
Gene lists read by software from the paper's tables and supplementary files (Rummagene). Names were converted to human gene symbols, whatever the organism studied; row order is not kept.

Column: v1.xml-Table_1-LOCUS
Genes (25): AHI1 ARL13B B9D1 B9D2 CC2D2A CEP290 CEP41 CPLANE1 CSPP1 INPP5E KIF7 MKS1 NPHP1 NPHP3 OFD1 PDE6D RPGRIP1L TCTN1 TCTN2 TCTN3 TMEM231 TMEM237 TMEM67 TTC21B ZNF423

Column: v1.xml-Table_1-GENE
Genes (27): AHI1 ARL13B B9D1 B9D2 CC2D2A CEP290 CEP41 CPLANE1 CSPP1 INPP5E KIF7 MKS1 NPHP1 NPHP3 OFD1 PDE6D RPGRIP1L TCTN1 TCTN2 TCTN3 TMEM138 TMEM216 TMEM231 TMEM237 TMEM67 TTC21B ZNF423
